Paper: PMC11640723
Source: Rummagene, which extracts columns of genes from supplementary tables. Genes are given as human symbols even where the study used another organism, and not in the table's order.

Column: cells-13-01960.nxml-Table_1-qPCR
Genes (13): ACTR2 CDH1 FBL ITGB1 ITGB3 IVL KRT1 KRT10 KRT14 KRT5 LMNB1 VIM YAP1

Column: cells-13-01960.nxml-Table_2-Western_Blot
Genes (12): CDH1 FBL ITGB1 ITGB3 IVL KRT1 KRT10 KRT14 KRT5 LMNB1 VIM YAP1

Column: cells-13-01960.nxml-Table_3-qPCR
Genes (10): ACTR2 CDH1 ITGB1 ITGB3 IVL KRT14 LMNB1 VCL VIM YAP1

Column: cells-13-01960.nxml-Table_4-Western_Blot
Genes (9): CDH1 ITGB1 ITGB3 IVL KRT14 LMNB1 VCL VIM YAP1
